Paper: PMC8185103
Source: Rummagene, which extracts columns of genes from supplementary tables. Genes are given as human symbols even where the study used another organism, and not in the table's order.

Column: 41467_2021_23361_MOESM4_ESM.xlsx-SuppFig3-Gene_Symbol
Genes (73): IFITM3, GSTT1, RPL7, EXOC3L1, SLC26A8, ETV7, USP18, HPCAL4, PVALB, OAS3, NOG, ADM, CACNA1I, EPSTI1, LCN10, TRIM6, LDB3, CBS, ANKRD22, HLA-DQA2, MX1, IFIT1, OTOF, IFI44, IFIT3, TNFAIP6, NOD2, OAS1, CD177, FFAR3, IFI44L, UTS2, H4C4, PGM5, EIF2AK2, SMTNL1, MT2A, IFIT2, TNFRSF13B, H4C12, OASL, SFRP5, RTP4, CMPK2, JCHAIN, AGRN, ISG15, OAS2, LAIR2, S100P, LY6E, CD274, LOC391322, DDX60, HERC5, XAF1, SERPING1, SIGLEC1, BATF2, RSPH9, C4BPA, LTF, PLSCR1, HLA-DQB2, S100B, LRRC26, KCNG1, IFI27, APOBEC3A_B, TNFRSF17, H3C4, RSAD2, IFI6
